Gene lists read by software from the paper's tables and supplementary files (Rummagene). Names were converted to human gene symbols, whatever the organism studied; row order is not kept.

Genes (788): MKKS, LIN28B, SCARB2, REST, FUBP1, RPL35A, IRF4, TAF15, PIK3CD, FICD, PPRC1, TP53, GLO1, PRPS1L1, YLPM1, RIMS4, ZW10, CEP250, PRDX4, FMNL3, MCL1, SCNN1A, BCL2L2, PHRF1, SIK2, EEF1A1, CEBPA, SLC35A4, MTRFR, HSP90AA1, GLRX5, RBM15B, ZDHHC5, TMEM101, CPLANE2, ZFYVE1, ZNF212, SV2A, KLHDC10, HUWE1, EHMT1, DAZAP1, NRDC, TSPAN13, DYRK2, TP53BP2, HERC4, PLXNB2, PDS5A, TRAP1, ABLIM1, SOD2, VDR, HBS1L, PRICKLE4, GRINA, DGAT1, MDN1, DBN1, ENO1, BAG6, ATXN7L3, GRIN2A, MTMR12, FBXL18, LONRF2, RBM10, SLC19A3, GOLGA8B, EGFR, SPEN, ZSWIM6, RPS2, SEL1L, ZBTB37, OLA1, SKIC2, ACTB, RNH1, APC, ZBTB5, GNAI2, LYPLA1, HMGA2, SMC2, PHF8, PRDM1, SEC24C, PRKRA, KRT7, BCKDK, ERBB2, SLC25A36, PCTP, PSAT1, PCNT, ANAPC16, EIF1AD, MON1B, PRDX2, ACTG1, H2BC18, HAUS8, SLC10A7, ZNF592, GPR107, ERBB3, SLC7A6, NUP37, TIPARP, FLNA, HMBOX1, EIF4EBP1, AKT1, NUP93, FAM53C, RPL12, EIF5A2, TNRC6B, HEXIM1, MRTO4, HOXD1, RPL8, TRPS1, SSR3, LRP10, LGALS3BP, KPNB1, CYP24A1, SNX4, NKIRAS2, NSMF, TACC2, MMAB, PABPC4, GJB7, DUSP6, LBX2, CDKN1B, FAM174B, PIGF, PELI2, PFKM, HYCC2, DERA, DKK3, KLC2, COG5, CEP170, PPP2R2A, CASC3, SLC19A1, RNF10, PPM1H, PLA2G4F, TOP3A, VCL, VPS51, FBXO38, KIF3B, BAK1, MINK1, PCBP2, KRTAP5-9, HK2, PIGQ, TFAP2A, C1D, GALNT3, GCN1, TIMM50, DDX6, NRARP, EPB41L2, SLC7A1, FBXL20, NKRF, MMP13, TCOF1, CCNJ, MYC, NEGR1, BCL2L11, DNAJB14, SAPCD2, KNSTRN, LTA4H, TNFSF10, TMEM9, KLHL8, NGRN, OSBPL10, SETD1B, VGLL4, UNKL, NF2, ZEB2, STRN3, TRIM44, GOLGA8A, IFRD2, IRF2BP2, PLEKHG5, TRAT1, LTV1, POM121, DARS2, DYNC2H1, GSS, FGFR2, GPAT4, PARK7, SLC16A4, GPRIN1, STC2, CDKL5, ALOX5, CSNK2A1, DRAM2, THAP3, MATR3, HSPA14, PPP6C, ACACA, NARS1, ZNF177, AFG2A, OGFOD1, RABL6, ZNF652, CBX2, SPHK1, CSNK1G1, TLCD5, DBNL, DOCK5, NCKAP5L, SMARCD2, EIF2S3, E2F2, TIMM23, IP6K1, NDC1, MTRF1L, TLE3, EXO5, TASOR, PDIK1L, HOXA13, LYPLA2, WNK1, BBC3, ABTB1, QSOX2, RFC1, IARS1, PDXDC1, VDAC1, NPTN, SLFN11, SMO, HMGN1, EIF5, HSPA1B, MYLIP, SERPINH1, CSRNP2, BACH1, IGF2, TET2, E2F7, LIF, MAP3K2, NSUN5, KLF13, SMC6, AIRIM, PPAT, STAT3, MGMT, NNT, EXOSC1, BCL3, MMP2, NPM1, ELOB, NHERF2, IPPK, LUC7L2, QKI, PSMC4, RRP7A, SRRM2, EMC1, DHX38, SUGP2, LRATD1, IL6R, HDGF, NEU1, PPP2R1A, NUP205, ZFYVE16, C19orf12, SMAD5, RYBP, EZR, SSH2, SHMT1, TBC1D1, RPS7, ATOSA, ABCC1, EDEM1, CLDN12, SET, NEBL, PABPC1, TOM1, NCOR2, SFRP5, WDR11, KIF4A, FZD6, LSM14B, SEC14L3, STARD13, INPP4B, RNF144A, PANK1, NTRK3, TMUB1, ABCG2, ZNF385A, CHPF2, TNF, SMAD4, SPTBN2, MT-ND6, RUNX2, MAP3K11, FBN1, MEA1, PTH1R, POLD2, PRMT2IP, TCEAL1, AP1B1, AHRR, RPS28, CAPRIN1, PLXDC1, NFS1, SSX2IP, ANGPT2, OIP5, EIF2S1, MYEF2, RBMS2, RPS6KA1, SELE, RPS3A, UBA6, SAMD10, OAZ2, MAZ, CGN, ZNF395, EPOR, SEMA4C, ZNF236, CSAG1, TEF, GDI1, PTGS1, DKK2, TDG, SLC35A2, IPO5, TRIM71, IRS4, SHLD2, CEBPG, PAFAH1B2, PNRC2, KPNA2, ZNRD2, AKAP19, CORO1A, AUTS2, PTBP3, BCOR, FYTTD1, ZFAND5, APP, NOLC1, HCFC1, RAB4A, EIF3I, ILK, THUMPD1, HID1, SAP30L, PPP1R14C, TNFAIP3, TMEM63C, CENPP, UBA1, ZBTB35, MAK16, RNPS1, RANBP10, TEX10, SLC37A4, HACL2, RASAL2, TLN1, CNOT12, TNPO3, ARK2N, PIK3CB, ATXN1, ULK3, CDKN2A, CKAP2, CEMIP2, HIPK2, CCDC124, TMCC1, FPGS, ICAM2, PAIP2, CSTF2T, SON, ESR1, PTOV1, ISG20L2, USP15, SUV39H1, SUN2, NCAPD2, SF3B3, THOP1, EIF4E, HDLBP, PGPEP1, NDOR1, ZNF708, DDX50, B4GALT3, KIT, MEGF9, LINS1, UNG, R3HDM2, GANAB, SART1, ETF1, PTDSS2, VCP, SERTAD4, SDHB, RAP1GAP2, PANK3, YWHAG, BTG2, STN1, ENPEP, ARL6IP1, TIMM10, ATP11B, EEF2, ABL1, MAT2A, ALG3, PPP1R37, UBR7, LIN28A, BCL2, H4C15, RAF1, SEPTIN11, ACLY, JAK2, TIMP3, PACS2, BMF, GOLGA1, KIF5C, C2orf15, RECK, GLI1, LACTB, CMTM4, SH3BP5L, UBE2N, GNAI3, FZD4, HSPD1, STMN1, SHISA2, CDRT4, ARHGAP42, BMPR1B, PALM2AKAP2, EPHA7, ZNF483, HNRNPH1, USP9X, FUS, ANKRD33B, RNASEH2A, ZFP30, ZBTB7A, ACSS1, SINHCAF, BRWD1, THUMPD3, IKZF3, CERS2, ATP5F1B, SACK1G, MEPCE, DHX57, UBIAD1, MTF1, LYN, CDKN2D, EXOC7, GRB10, CD44, DHX33, DAXX, APLN, LIPA, USP8, UROD, EPO, ZNF770, MED1, BACE2, RIMOC1, ARID1A, DELE1, CABYR, C8orf33, SEC24A, MESD, AKT3, MCM3, ARF3, FES, SMYD5, ZFYVE9, EXOC8, PIAS3, YOD1, LSS, FAT1, HSPBP1, MIDN, FASN, CTDSP1, MXD1, EMD, ATP7B, SLC25A51, CHORDC1, PTBP1, MDH2, PFN1, SORT1, SIRT7, SRRT, CBFB, SGPL1, PAM, PARP1, PIP4K2C, PDZD11, NLE1, ACTMAP, YY1AP1, CANX, MTMR3, XPO6, ZFP1, RANBP2, STARD8, MDM2, ESRP2, RPS17, HNRNPD, ARID3A, RPL3, CD320, GAB2, TATDN2, CAST, CCDC47, S100A8, CLDN23, TP53INP1, BCL2L13, PIP5K1A, AGO2, HES1, MCM7, ARIH2, PMAIP1, SS18, AURKB, FBXO21, CASKIN2, PHACTR4, GJA1, TMED7, MFHAS1, DCAF7, PBX2, FOXO3, SMARCA4, HMGCLL1, GDI2, ZNF275, KCNS3, RNF4, CD244, COX7C, HRH4, PTGES, SMIM8, CARHSP1, BPTF, ASB16, IRAK1, RHOV, VPS4B, MORF4L1, ZNF714, ADM, CRTC1, MMP26, HNRNPK, FAM91A1, CCNE1, OPRL1, EXTL3, KMT2D, LSM4, MGAT4B, E2F3, CDKN1C, TANGO6, ARID3B, DYRK3, PRKAG1, PEBP1, THRAP3, FAM199X, UBAP2L, RGS19, DERL2, SRSF2, PHAX, ETS1, EHD1, STAT5A, PAN2, PKP2, MTA2, SIX1, RPL29, DDX21, PLXND1, DICER1, BTBD3, UBN2, ATF5, KPNA6, GALNT18, ZNF875, UHRF2, STOX2, ICAM1, SEMA4B, SNRPB, TARDBP, PLEKHA8, TCERG1, AHSA1, SLC25A10, MTNAP1, XIAP, TMEM59, MKNK2, RASGRP1, PTEN, KITLG, PRRC2A, FOXO1, POMGNT1, KHSRP, LUC7L3, PLXNC1, ERCC6L, CDK6, TNFRSF10B, TXN, RMND5A, PODXL, EXOSC10, NES, SLC35G1, SDHA, RFWD3, NBPF11, MMP1, ZMYND11, KLHL27, ZNF772, LIFR, TRMT5, RPS12, B3GALNT2, DMWD, ZNF805, FXR1, TOR2A, JTB, EIF3B, ABCC4, RNF215, TMEM245, DAG1, CNGB1, NME2, RBSN, MYO19, MUC1, MACF1, CHMP3, PSMB1, SPRTN, MROH8, IKZF2, PPP1CA, NKAPD1, VANGL1, GABRB3, PPP2CA, PIWIL1, SUPT6H, PKM, MTMR4, RPLP0, CDH5, CDK18, NSUN2, MAPK14, COL5A2, CPSF6, MAP1B, MCM3AP, HMGA1, SLC67A2, GTF3C5, FBXW2, PCDHGB2, MROH1, IKZF4, IGF1R, DIRAS3, COPZ1, MAN1B1, POLE, CIAPIN1, SLC25A1, CDC27, FRAT2, COIL, ZNF460, DPP8, CREBBP, WDR6, ADRM1, FOS, KIF24
Column: 12864_2024_10429_MOESM1_ESM.xlsx-10_TG_of_DA_miRNAs-A_1

Genes (716): HIF1A, PMPCA, NKAP, MYC, PRR12, KCTD5, RFX7, MALT1, PLEKHM1, AMD1, AREL1, MRM3, RAB11FIP4, VIM, AP1S3, CEP57L1, FLYWCH1, GIPC1, ZNF100, RBMXL1, C1orf226, SRSF2, ZNF546, PLXND1, INTS3, H2BC5, GPS1, PRELID1, TRAF1, ARHGAP1, NIPAL3, PLXNB1, CCND1, CPNE5, ADAMTSL1, ZNF141, IRGQ, SLC36A2, NDEL1, HLA-DOA, PTGS1, SULT1B1, TIAL1, ABCF1, POU2F3, ITGA11, PEDS1, CYP27B1, LPP, TBC1D25, TMEM63C, NDUFA7, RARS2, CTDNEP1, ELK1, POLR2E, KLHL30, GRK2, U2AF2, MYO18A, RNF4, DNAJC10, UBQLN4, SESN3, HPCAL1, ZBTB34, COX6B1, ATXN3, SERBP1, AGO1, SIPA1, NDOR1, RPL41, TMEM167A, BAP1, UPK3BL1, AGTPBP1, LAMA5, TACO1, ARL5B, ABL1, PSMD7, AKT1S1, TBC1D1, CTNNB1, IFNAR1, CLDN4, CHMP1B, ZNF611, NAA50, TRIM28, GET3, MPL, PTGES3L, CAPN15, KMT2B, GLO1, MAST3, PTPN1, HIGD2A, SLC25A32, JADE2, FOXK1, ZFP69B, CAMKK2, ZNF582, RC3H1, INF2, UBE2S, SLC35H1, EGFR, BRIX1, SLC2A8, MTSS2, MYRF, C3, RTBDN, TRIM73, FERMT2, ZNF703, PPP1R11, FN3KRP, GLP2R, TGIF1, EVI5, CDCA8, SLC41A2, XPC, PEG10, SRSF1, SEC62, BCL7B, CES2, ANXA6, PPP6R1, GZMM, TIGAR, TNRC6B, HIRIP3, TRPC3, HDGFL2, RAB43, SNCG, CBS, SIRPA, ARC, IFNLR1, SLC7A1, ITPA, DLG5, PLD3, TXNIP, NME6, PHLDA2, UBN2, HACE1, GNG12, ULBP2, ZMAT5, ZNF280C, CERT1, NLGN2, CDK2, SOX11, CEMIP2, MRPS18A, UTP18, LLPH, PGPEP1, H2AX, ZNF426, ANKRD52, BTG2, ARHGAP35, FGFR1, TNIP3, POLR2J3, LONP2, RECK, PNMA8B, ESRRG, FADS6, ISLR2, TAT, LYZ, MED16, NACC1, CCNE2, GPRC5A, NCAPH, BARX2, SHISA9, SUPT16H, TAF8, PEAK1, DSN1, SGSM2, ZNF431, TMEM254, PPIA, C1orf116, ARPP19, TSNARE1, TMEM151A, MACC1, UBE2V1, EVI5L, KRR1, RHOG, MATCAP1, POM121C, SLC10A3, CLCN6, MPLKIP, SOCS7, XPO6, TXK, SGO1, TMEM91, LRATD2, HSD17B12, MAPKAPK2, ZNF175, ZSCAN29, GOLIM4, ZNF708, KDM6B, RBM28, GLCCI1, TRAF6, PTBP2, CDK4, NEURL4, NEU3, BSCL2, NUDT19, ADGRL1, NT5DC3, CCNF, FOXJ2, FN3K, PARVB, MRPL44, SKI, LIMK1, ARL2, NCR3LG1, PHF19, UQCC3, PKNOX1, LCOR, CASKIN2, ABCG8, ORC6, CLU, CNBP, ATXN7L3B, HOXC8, CBX6, ATXN1, QPCT, ATP5F1A, NECTIN1, GRK6, SNRPD1, ATMIN, STK35, VAV3, TNFAIP2, MSI2, GDPGP1, MAT2A, SAR1B, MTDH, MARVELD2, XIAP, TMEM117, NCBP3, TMEM174, PPP1R12B, PPIC, PDCL3, C1orf174, CPSF7, HMOX1, G3BP1, RBM38, ZNF529, WRN, G6PC3, NFIC, ZSCAN25, ZDHHC18, NCKAP5L, CSF1, TRAF7, BCAS3, ROBO1, SRF, YKT6, CREB1, MAN2B2, APOL6, HIPK1, MLLT1, MTHFR, HP1BP3, HAVCR1, POTEG, SLC29A1, ZNF609, ATP1B4, CCDC93, STX4, POU3F1, PPIB, KIAA0513, HNF4A, OPRK1, QTRT2, JOSD1, CRIM1, VASN, RAB32, OR7D2, ANKRD33B, POLR2F, BTF3L4, ATP8B2, PTMA, TESPA1, SHISA6, ZC3H7B, MAP1S, CERS2, LPCAT2, IGF1, TAGLN, C8orf58, GARIN1A, GRHL2, TIPE1, ZBTB46, PTAR1, UBE2D3, FGF19, TIMM8B, NUP42, PKM, CBL, SYNGR2, PLEKHA2, PRRC2B, MFSD8, DYRK3, PACS1, ASB6, RPH3AL, TGFBR2, SH3GLB1, CACNA1C, RPL28, HMX1, RCC2, DDA1, PRPS1, GDE1, NUFIP2, ANKRD13B, TSTD2, GNB1, TUBB4A, LILRA2, ESS2, BCL2, SYT2, PPP1R18, UFSP2, CHAC1, MGAT5, TOR1AIP2, CDKN1A, GAS7, ARHGAP40, EDA2R, ATP5PB, CDCA4, ANKRD24, PDGFB, ZNF17, LYRM4, DAO, BMP3, CHD4, PEX26, GXYLT2, GBP4, STAC, NTSR1, RBM24, SIKE1, RNF40, SNX17, ATP6V1F, CDC37, MDK, UBFD1, PTPA, CAV1, RCAN2, PURA, ZNF488, GNL3L, ANKS4B, POU3F3, RAB6C, FEM1A, TRIM74, ARSK, ZDBF2, PARP11, ZNF790, MYCN, BTRC, ANKRD42, KCNJ11, TENT4A, DMTN, PLXNA1, C18orf32, ZNF587, EBI3, POU4F1, MTMR12, LLGL1, MFAP2, LITAF, FAM241A, GPR137C, NF2, MED28, PPP2R2A, HDGF, ZNF467, STYX, NPLOC4, INAFM1, ALDOA, KCNQ5, DTX3L, FHDC1, WNT10A, NOP14, SHROOM2, ZC3H11A, TFAP4, ZNF317, NFAT5, PRAG1, SLC25A16, CD274, TSKU, PNMA2, SOX17, CXorf38, RANGAP1, ABL2, KYAT3, GRAMD1B, TOMM70, NRG2, LDLR, KCNE4, REST, TANK, GPX7, SLC2A13, ADCY5, GTF2F1, LRRD1, UBR3, CCDC117, CYTH2, NUP155, SPTLC3, URGCP-MRPS24, RAP1GDS1, ARL8A, UBB, PROM2, SFT2D2, FBXO48, KCNH1, RPS19, NDRG1, PCP4L1, ZDHHC24, COMMD5, KCNH2, REEP2, SPINDOC, H2AC18, NKX2-2, SPAM1, NFIX, TRIM56, PLEC, ZNF264, NUP188, PHLDA3, ARHGEF18, ERGIC1, ZNF500, CNNM3, SPTBN2, PEDS1-UBE2V1, UNK, TET3, RAD54L2, FAM89A, MAP2K3, SLC39A11, MAPK8IP3, ANKRD40, CENPO, GDI1, RAB5C, KIF23, SDF4, FIBCD1, POTEM, ISY1-RAB43, GMNN, SLC38A7, LANCL1, ANP32E, CREB3L2, AKR7A2, TVP23B, MET, MEF2D, VPS33A, LRP10, SLC27A1, CYCS, SCO1, BAZ2A, EMB, FBXW8, PITPNA, POTED, NFATC2IP, SLC12A7, PLCE1, ZFP42, BBC3, AGBL5, TCOF1, RBM23, MRPL12, RGS6, RBSN, SOD2, VDR, SLC7A5, ZNF763, AIFM2, CLN8, VWA1, ORC4, MRO, APAF1, MKNK2, REXO1, GAPVD1, UBXN2A, SHMT2, NPAP1, ZNF451, CSDC2, PGBD4, IGF1R, THY1, PACSIN1, HIC2, TMPRSS6, SLC22A12, CAMSAP2, LY6E, RGS12, DYNC1LI2, IREB2, FRAT2, FARSA, PHETA1, NAA40, EPM2AIP1, SCD, KBTBD12, COL1A1, TFPI, ITGA3, MEI1, CNOT4, STMP1, MYBL2, UBALD2, LAX1, MXI1, MAP3K7, ESCO2, CYP7B1, DARS2, PRICKLE4, DNAL1, NCOA4, EFHD2, CYP2B6, PODXL, KIF13A, MAP4, IRF2BPL, NMNAT1, AP1S1, DBNDD2, SERTAD2, RBM22, GABRB1, EBNA1BP2, PGAP4, TMEM109, HLA-B, TTPAL, RBL1, MYB, WBP2, MYL12A, UBQLN1, BMP8A, MXRA7, ABCF3, H2AC19, VPS37C, XRCC6, NT5C, GPR107, MAP2, TVP23C, TMOD2, SNTB2, CREBL2, TEX261, NFE2L1, CALR, RASSF4, SNRPD3, EFNB1, EIF4EBP1, GPR156, LAMTOR3, CDK6, CLPSL1, M6PR, SAMD4B, TRNT1, ATP8B1, AXIN2, SCML2, ARIH2, PTGES2, YY2, LASP1, PTDSS2, ETF1, SLC30A5, PTEN, BICDL1, DCAF7, KLK4, PARD3, RAD51, RO60, TBC1D19, MAP3K9, LAT2, MAZ, PIGW, SERPINH1, CTDSP1, CCBE1, CDS2, CDCP1, ATXN1L, HNRNPUL1, MCL1, MAN1C1, PTMS, KSR2, SOWAHC, BMPR1A, SPCS3, GLG1, GIGYF1, VTI1B, FSCN1, FOXK2, SUMO2, MAK, MYO1C, CDK19, NUGGC, MTF2, DMRT2, GRK7, IP6K1, ATRN
Column: 12864_2024_10429_MOESM1_ESM.xlsx-10_TG_of_DA_miRNAs-C_2

Genes (43): PRKAR1A, ZNF502, CALM2, GPATCH11, LMNB2, AXIN2, MSH3, ADCY9, PLAGL2, DYRK1A, CKS2, GDE1, CEP162, MATCAP2, USP48, ANXA4, CBX3, RRP8, PTPRD, PIM1, PYGO1, ZNF85, ZNF480, CREBRF, TAPBP, SKIL, ARHGAP15, HTR7, TMBIM4, SRRT, MED4, GSK3B, BRI3BP, CHD7, RORA, CRADD, NFIB, AKR7A2, SHOX2, ZNF763, MPP2, CTC1, TAOK1
Column: 12864_2024_10429_MOESM1_ESM.xlsx-10_TG_of_DA_miRNAs-D_1

Genes (251): STYK1, TXLNA, TSR1, PAX2, ZNF644, RNF157, H2AX, KIAA0930, TAOK1, CEP162, RAD54L2, CTXN1, F8A3, MAPKAPK5, SLC35G3, SLC5A12, TIAL1, TBC1D28, ACVR1, GPATCH11, ONECUT3, DGCR8, RHOBTB3, APOBEC4, PHETA1, VGF, KANSL1, MSI1, FBRS, CBARP, PTPRD, ARGFX, NACC1, BRI3BP, B3GNT7, PYGO1, LSP1, CHD7, ELOF1, ZNF34, CDKN1A, GULP1, RXRB, NDOR1, SFT2D3, TJAP1, ADCY9, CBX6, EVI5L, CASZ1, ANKLE1, RPL7L1, POLR2F, SULT1B1, RAP2C, SHISA9, TACC3, MSN, MEN1, ENTPD5, CILP2, CALR, LYRM4, ZNF385A, PARP15, SLC12A5, GNAI2, EFNB1, CALM2, LILRB2, GABRB1, ACVRL1, CREBRF, CBX3, UBB, SIK1, FEM1A, CALM3, OSTF1, SIGLEC12, ABCG8, INSYN2B, RPL28, RUNX3, SPPL3, TYRP1, OSMR, CLU, DIO2, ZNF460, RAB11B, DBN1, TFAP4, ATG2A, STMN3, SHISA2, MIB2, SCN2B, MAPK8IP2, SEC31A, GSK3B, TMBIM4, FRK, LONRF2, GALNT10, MRNIP, GMEB2, ARPC1B, NDRG1, TIMM10, NACC2, CYLD, KBTBD8, PIM1, EIF5AL1, WDR45B, AKR7A2, STEAP3, HOXD12, HTR7, SIX5, SH2D1A, THSD4, DYRK1A, FREM1, RASD1, NFIB, FSTL1, ZNF502, SMC1A, SLC10A7, ZNF480, NFIX, ZFP14, NRL, PLAGL2, BARHL1, DR1, SLC7A5, HDGF, PRKAR1A, NF2, CS, MPP2, GDE1, TRIM35, SPATA2, ZIC4, SDHD, SBF1, WSCD1, ATP6AP1, MED4, SFT2D2, RBM3, SOWAHB, G6PC3, CCDC71L, AXIN2, TNFRSF13C, SELENON, GNB2, SPOUT1, EIF1, NSL1, CTC1, SEPHS1, SALL4, RORA, FAM53C, FARSA, GPAT4, POGLUT3, NPBWR1, AMPD3, RRP7A, UBN2, LRAT, RPS21, CRADD, VPS51, SHOX2, CCND1, RAD51, ZNF763, USP48, LMNB2, FAM151B, CERS1, IYD, ZNF543, ZNF606, ZNF398, MATCAP2, NFATC3, RIMKLB, ZNF85, CD164, PRSS8, PPP1R14C, FBXL20, CLTA, ERCC1, STX1A, MRPS25, FXYD1, DDX3X, TAPBP, SRRT, CSNK1G1, ZC3H7B, WWP2, TOX4, MRPL44, MYOZ3, NCKAP5L, NEUROD2, LAX1, COX10, MKI67, MSH3, MIDN, CNDP1, CLDN1, F8A2, HS6ST1, BCL7A, CKS2, MYH11, SLC10A3, MAP1S, BUB1, RRP8, QSOX2, ARHGAP15, SKIL, OPHN1, GLUL, C8orf33, RAB32, SLC2A11, SRSF11, DDX39B, ANXA4, RBM20, SMOX, SKI, PCDHB2, ARHGAP18, PAPOLG, MIA3
Column: 12864_2024_10429_MOESM1_ESM.xlsx-10_TG_of_DA_miRNAs-E

Genes (766): DAGLA, EIF5, KLHL15, VXN, ARHGAP44, ATG4A, NOL4L, DTNA, ARFGEF1, NKAP, PIK3R3, SEMA4G, SCN3A, TLL1, DIAPH1, PRSS8, BACE1, SPTLC2, UGCG, RNF11, ANGEL1, WNT4, DIO3, XPO4, DCLK3, PKDCC, PLEKHM3, SOX7, BSN, MYPN, IGF2BP1, ATXN7L3, S1PR1, TSPAN33, RMI2, DALRD3, KIF2A, EYA4, RAB5C, BCL2L2, GTPBP1, DDN, ZMYM3, HOXC12, SLC35E1, SLC12A6, EPHA8, MEOX1, ZXDA, SCEL, EPB41L5, PROX2, LAMTOR4, CD164L2, TOMM40, MED13, UCK2, CELF2, DUSP8, FSAF1, TGM2, CACNA1E, NET1, RRP12, CD28, MIX23, GRAMD1B, CAMK2B, GUCD1, NSD2, SHISAL1, BRD1, MYLK, SLC5A6, RNF8, GBX2, SKIDA1, IFNG, TOGARAM2, CLCN5, GRINA, MDGA1, ZBTB20, MAPK14, EPB41L1, HAS3, FCRLB, ABCB9, NLK, ADAM12, FERMT1, SBK1, IGFBP5, GAL3ST3, ZNF740, TMEM165, IQGAP1, ETS1, MTHFR, RAP2C, FNDC5, KNSTRN, PXK, STX17, C12orf43, RAB11FIP1, DHX33, PDP2, NOVA2, DENND10, SNCAIP, SVIP, PAK4, HAND2, FGF11, NAIF1, RALY, BBC3, UBE2K, RUBCN, SERTAD1, CHD5, WNT2B, STX6, CDH7, SECISBP2, ABI2, DAZAP1, ACSBG1, TMEM178B, NCOR2, WAPL, SRL, G6PD, FADS6, ISM2, UCK1, TBC1D30, YBX2, PDE3A, SNX13, VASH1, XKR4, MTMR3, PTPRF, FBXO28, CCDC160, PEX19, DENND2C, MMP16, WIZ, NPAT, COMTD1, CDKN1B, AGPS, MAGI1, NEK6, KPNA4, KLHL3, MNT, BMF, RAB3IL1, KCTD21, AGO1, DENND4B, DCUN1D1, TMEM121B, CHI3L1, LMTK2, ZXDB, TSPAN14, NDUFA7, KLC2, HAUS5, ATP1B2, CNOT6, STX5, FAM20B, IRF1, COMMD10, MIDN, ZNF532, FOXN1, UCP2, GK5, RSBN1L, SF1, MRC2, PRKCA, ACSL6, ABHD2, NID1, NAGA, RHBDL1, EML4, PIGG, SAMD10, NRP2, HRK, RARG, CSNK1G1, ELF3, FZD5, HAP1, BCKDK, PELI3, FYB2, DEDD, PPL, LIPT2, AP2B1, NEFM, PHC1, C6orf47, TBC1D22B, VTI1A, CARM1, DCBLD2, EVX1, CBX6, LMNB2, OCIAD2, BLOC1S3, KLF6, MBNL3, NEUROD2, TSC22D2, WDFY2, SNN, AGO4, MEF2A, LARP1, ERC2, RAB15, WDTC1, AQR, SLC7A6OS, DLC1, FAM168B, PTGFRN, TAF7L, RALA, TP53INP1, RAB37, SLC7A6, FSCN1, CRISPLD2, KIAA1614, TNFSF9, PPM1D, SLC16A2, TENM1, PCDH17, LYVE1, TENT5A, ARID2, CXCR5, TENT5C, ASXL2, ZDHHC14, RGS9BP, EDAR, PTPRD, SZT2, SPECC1, EXOG, CMTM4, GNE, MOCS1, SLC41A1, SPATS2L, ATL2, MED16, SMYD5, CSRNP1, KCNK2, ADD3, NFATC2IP, ZNF654, TMEM216, ADAMTS14, CLCN3, MCTP2, GBA2, BCL2L12, ANK3, AVL9, CENPP, CHMP7, OSBP, ANKRD65, KCNIP1, DCUN1D5, ATXN7L3B, TRPC4AP, ATF7IP, PSD4, AGO3, PLEKHO2, MAPKBP1, TMED8, SCRT2, WNK2, TMEM9, ZBTB44, TECPR2, PLXDC2, ELL, HNF1B, CYB561D1, ZMAT3, KLHL1, CDV3, RNF40, TTC9C, MRPL45, PLA2G2C, NCKAP5L, RPL36, HRH1, CCDC74A, NFIC, LSM10, RBP4, DLGAP4, VCPIP1, AKAP5, ADCY9, KLHL24, FAM107B, PTPN9, KPNA3, LMBR1L, PAQR3, POMGNT1, PIK3IP1, MRPL4, SLC23A3, USP2, MYO18A, SH3PXD2A, FAM78B, GSK3B, DCHS1, ACAN, CASTOR2, CDX2, RIMS2, MRPL34, GPR61, NIPSNAP1, CNTFR, NEMP2, PIAS2, LIMK2, MFRP, SSTR1, CCDC85C, PLAG1, SLC19A2, PLCL2, CXADR, RAB4B, DNAL4, IL1R1, RAB3D, MMP14, REEP1, OTUD5, NDUFAF4, SMAD5, PLOD2, GABRA4, ZNF697, BTAF1, LPAR3, RASD2, NUS1, CCDC171, IL2RB, H2AX, UQCC1, TRMT10B, POPDC1, PRKRIP1, TRIM55, MEIS2, POLR3H, SPIN1, BSND, STC2, NREP, RBBP4, ZCCHC14, FAM78A, POLR3D, COL23A1, SP1, AAK1, REEP5, MDN1, TNFRSF19, DYRK2, VGLL3, PIM1, MOB3C, TNKS, SEMA4B, WSCD1, ZNF217, APBA1, GRIK3, TEDC2, B3GALT5, SCARB1, LPP, CSK, NFIB, ZER1, RAB8A, GALNT10, CSF1R, KLF8, ARK2C, ENTPD6, ABRAXAS2, ATP2A2, GFPT1, MARK4, REEP2, SEMA7A, ST3GAL1, KCTD3, SEMA4A, ARHGAP26, NR6A1, SESN1, LRIG2, MEX3A, FBXL19, LOX, SRRM3, FANCE, IL1A, SLC25A22, FGFR3, NFAT5, PIANP, MIA3, BHLHE22, VSTM4, NDRG4, CDC14A, GABBR2, ACVR1B, KDM5A, PDGFRA, FCGRT, PLEKHA8, DCAF11, DDI2, GGA1, EDA2R, NPTX1, KCNB1, TSKU, CREBL2, AXL, ACACB, PROX1, PSKH1, RGP1, GAS7, EML6, PIM2, TMEM50B, PNPO, BET1L, ERBB3, FLAD1, MBTPS2, KCMF1, RAP2A, FBXW4, NRP1, FBXO24, MROH8, AGFG2, TRPM6, CHIC1, ZC3H8, SERPINH1, DVL3, FGFBP3, EDA, ELP5, ALDH4A1, RASA1, PLEKHA6, GIGYF1, TNRC6B, NEK4, CRY2, LAMC1, BNIP3L, SHROOM2, SEMA6C, CHST11, PTGER4, WDR55, TGIF2, SMG6, NR5A1, SIDT2, CCDC180, CCL4L1, NDST1, PER1, RRP8, NAPRT, NAV2, SMAGP, REPS2, PGM3, CAMK2D, C8orf58, IPMK, OGT, APPL2, SCML1, GPC4, ADD2, PACS1, PPIL6, SOCS6, HTRA3, ZNF572, SOCS4, SYS1, QTMAN, ADAM19, VPS28, DND1, CSRNP2, DCAF16, WNT8B, PCBP2, CACHD1, SRRD, AP1M2, MCC, ZNF395, SLC4A1, SCAMP5, LBR, MMAB, SP6, RAP1A, NWD2, TOP1, CITED4, LAMB3, RAB5B, GIT1, FAM149B1, BZW1, HNRNPA1, RCN3, ARPC4-TTLL3, RANBP10, TTC17, AGPAT3, HIC1, MLEC, STRN, GARRE1, AMOTL2, EBF2, ATP2B1, KIAA1549L, MBOAT1, SCML2, EBF3, PIGS, PHF7, ACBD4, BCL2L11, TAOK1, C17orf100, TMEM161B, EXOC5, DBNL, CLMP, SEMA5A, XYLT1, GAD1, MYO1E, BMP8B, CCT3, AARS2, RNF138, FREM2, MED22, SBF2, TNFSF8, RC3H1, ROR1, LIMD1, PARL, ARSA, NUDT21, KHNYN, ZIC4, MAFG, LUC7L, ARHGAP19, ARSB, LRRC58, SELENON, FANCC, NHERF1, ATAD2B, DLL1, ATP6V0A2, KMT5C, HSPBAP1, MANBAL, COL26A1, MARCKSL1, LRFN2, SSR1, PRDM1, CNN2, MTMR14, MXI1, CDKN1C, CRTC1, MGAT4A, CCL4, PDLIM2, SH2D4A, NLN, ANKRD52, TSHZ1, SOST, HIF1AN, FURIN, DMRTA2, TMEM92, NFASC, NUDT3, IFFO2, LHFPL2, STRADB, KAT6B, LRCH3, SZRD1, CCNI2, TCERG1, KCNJ2, CCDC134, ZCCHC24, FST, INSIG1, SSH3, CBX5, PMEPA1, KIF21B, BEST4, GRIP1, DHX30, PLEKHH2, ETNK1, TSHZ2, FASLG, NFIX, UTP25, SFXN5, CLSPN, MATR3, SMARCD1, MRTFB, RNF2, ADAMTSL2, KCNK6, SEMA6A, CLTCL1, GPR155, IL21R, RPS6KB1, AGO2, PHLPP2, MBD6, HIC2, PHB2, SNX27, RAD54L2, ADM, TMEM115, PIGV, NEDD4L, KLHL18, RAP1B, ANGPT4, DUSP16, TCF7, RIT1, KAT6A, MBD5, PML, LIG3, GDF11, ADCYAP1R1, LYRM1, PDGFRB, NEUROD1, MAPK7, YOD1, FRK, DNAJB12, ARID5B, AREL1, SNTB1, USF3, RER1, SIRPA, TYRO3, FDXR, RNF150, PURA, MKX, SLC68A1, PLK3, ZNF24, ZNF865, PER2, RBM27, GBA1, UBN2, TYSND1, PCDH10, TMEM151B, ARHGEF5, LIMD2, PURB, SIAH3, SNX1, PEA15, GAB2, CCN4, TRIM71, NFXL1, HEG1, ARHGAP31, CCDC117, NCOA1, STK10, MMS19, INAVA, PRKCH, IGFN1, GMPPB, PLPP3, NCBP3, CXXC1, MATN3
Column: 12864_2024_10429_MOESM2_ESM.xlsx-8_TG_of_DA_miRNAs-A

Genes (118): ZXDA, PCF11, UBR3, PTGES3L, SH3GLB1, SNRPD3, RMND5A, KRTAP6-1, YIPF6, CERS2, AREL1, SACK1F, TMEM174, KIF23, LRATD2, ETNK1, PARP2, MELK, ZBTB8B, TNFRSF13C, ZNF24, TMED10, IFT46, RPL41, ATXN7L3B, CAMKK2, KIF2C, INSIG1, EPHA7, CCDC117, KBTBD8, ILRUN, STMP1, NDUFS1, CDCA4, TXNIP, LIPG, UBE2V1, ANP32E, UBQLN1, CFAP97D1, ATRN, GTPBP2, PRMT6, RPL7L1, TM4SF1, PEX10, ZNF175, NUDT16, SCML2, LANCL1, LIF, EIF4H, LYN, MVB12B, RPS15A, PEDS1, RBMXL1, TRNT1, CEP57L1, MCFD2, ANKRD11, UBN2, UBE2D3, GPR183, INTS2, TTPAL, DDB1, PGAM4, TUFT1, BCAS1, RCAN2, HSF5, ARL5B, RBM24, H2BC26, RTN4, ZNF845, CRIM1, MATR3, C1QTNF3, ZNF763, JMY, MBNL1, IL6R, AIFM2, SSR1, PEDS1-UBE2V1, TASOR2, ENTR1, ARL17B, ZCCHC3, CCDC93, YY2, TPM3, ARHGAP35, TOR1B, SESN1, TMEM81, EDEM1, HNRNPA1, ADRB1, TMEM117, ZNF264, ZXDB, STK25, SEC62, FRAT2, ILDR1, AAR2, HOXA3, SLC22A3, MFSD8, NDUFA7, SGO1, ESYT2, GIGYF1, TBL1X
Column: 12864_2024_10429_MOESM2_ESM.xlsx-8_TG_of_DA_miRNAs-B

Genes (19): MYC, AKT2, TNFAIP2, INPPL1, PLPP3, BIN3, PDGFB, PKM, SOX7, AKT1, AGO2, NFATC2, ZFPM2, SND1, GAS1, PRKCB, BCL2, EZR, PPP1R13L
Column: 12864_2024_10429_MOESM3_ESM.xlsx-4_miR-184_miR-200a_targets-miR-184-target_miRTarBase

Genes (148): IPO5, AREG, STAT3, ANGPTL7, MYH10, ELAVL2, RIN2, RAB8B, CYP1B1, PRKAA2, ARL5B, MDM4, PGK1, ZMAT3, VCAM1, DENND11, GNA13, ZEB2, TFRC, ZNF292, TP53, LPP, CLDND1, RASSF2, SEPTIN8, KIAA1549L, MFF, KIAA1549, DNMT1, BRD3, WDR37, PHB2, CCDC71L, PCDH8, POLR3F, YME1L1, RO60, SHC1, HNRNPF, H2AZ1, KLHL20, ERBIN, TCF7L1, ZFPM2, EPHA7, MCL1, ZNF621, USP53, MYB, HSPA4, APOOL, TRAPPC2B, RAB30, TNKS2, CHML, WASF3, EPHA2, SMAD2, EGFR, PTEN, CELF1, OGT, ATXN7L1, CCNE2, SPRYD4, KLF11, ZEB1, PRELID2, FOXA2, TRMT112, DEK, POFUT4, DLC1, HOXB5, ATRX, PPP1R15B, RUSF1, MED13, SLC35D1, TNFRSF10B, LHX1, TRAM1, RBM28, VAC14, BICRAL, SPAG9, GJA1, IRF2BPL, GRB2, PTPRD, GATA6, COX6B1, THRB, NDST4, ERO1A, G3BP2, RAP2C, GEMIN2, MACC1, CCDC18, UBASH3B, YRDC, HNRNPAB, SCD5, ARK2N, A1BG, EZH2, KEAP1, DLX5, RPL12, KLF12, MNX1, DPY19L1, PDCD4, MARCHF6, PSMD11, PIGW, HGF, SRF, CTNNB1, UQCRFS1, HMGB1, YAP1, TFAM, SMAD3, QKI, CDK6, BICD2, HFE, PEX11A, PGAM4, ZNF805, DNAJC28, BAP1, TMOD3, STXBP2, TGFB2, MALT1, DICER1, PSMD2, ELMO2, GDAP1, ZBTB34, XPOT, SEPTIN7, MAPK14, ADNP2, CDV3
Column: 12864_2024_10429_MOESM3_ESM.xlsx-4_miR-184_miR-200a_targets-miR-200a-3p-target_miRTarBase

Paper: PMC11129498
